Paper: PMC8303479
Gene lists read by software from the paper's tables and supplementary files (Rummagene). Names were converted to human gene symbols, whatever the organism studied; row order is not kept.

Column: cells-10-01656.nxml--Gene
Caption: stimulation with plasma from malaria patients than after stimulation with plasma from healthy controls (**Table 1**)  Genes differentially higher expressed (≥1.7 fold) in endothelial cells incubated with plasma from malaria patients (M6, M9, M10, and M11) compared to incubation with plasma from healthy controls (H5, H10, and H8)CSF3ANGPTL4IL1BCXCL5FOXS1HMOX1GDNFOPCMLGPR68INSIG1TNFAIP6IGFBP5ESM1POSTNSERPINA9ADTRPMSMO1HAS2LDLRSHANK1RFX8CHST2EREGPTX3PTGS1RPSAP52FAM84ALAMC2SERPINE1TMEM158FRMPD4B3GNT5CAMK1GHMGCS1PQLC2LCD93TWIST2IRX3CXCL1RRADPOU2F2HSPA1BPLIN2VEGFIL11CXCL10CXCL8
Genes (45): TWIST2, IL1B, LAMC2, SERPINA9, MSMO1, CXCL8, CXCL1, CXCL10, CAMK1G, POSTN, ADTRP, OPCML, FRMPD4, FOXS1, IRX3, PTGS1, CHST2, HMOX1, IL11, HAS2, PLIN2, TNFAIP6, LRATD1, ESM1, LDLR, SHANK1, HSPA1B, CXCL5, INSIG1, SERPINE1, IGFBP5, GDNF, HMGCS1, PTX3, RRAD, VEGFA, GPR68, EREG, POU2F2, ANGPTL4, CD93, B3GNT5, TMEM158, CSF3, RFX8
